Paper: PMC4945092
Source: Rummagene, which extracts columns of genes from supplementary tables. Genes are given as human symbols even where the study used another organism, and not in the table's order.

Column: pone.0158905.s002.docx-0-GENE
Caption: associated with inflammation processes, bone and cartilage synthesis, and misfolded protein or other processes (**S2 Table**)  Single nucleotide polymorphisms obtained from whole exome sequencing and confirmed by Sanger sequencing.(DOCX)  Click here for additional data file
Genes (20): ASCC2, CARD8, CD200R1L, COL6A5, DAPL1, EVC2, IL17F, IL17RA, IL7R, ITGAM, KIF24, LCA5L, MPO, NLRP12, POU5F1B, PPP2R3A, PRRC2B, SERPINA9, TNFRSF10A, TNFRSF10D
